Paper: PMC12391097
Gene lists read by software from the paper's tables and supplementary files (Rummagene). Names were converted to human gene symbols, whatever the organism studied; row order is not kept.

Column: Table4.pdf-0-TRAF2; Table3.pdf-0-TRAF2
Genes (24): BID IL1A STAT5B CHMP4A PYGM PGAM5 IL1B BCL2 IFNGR2 SLC25A4 ALOX15 CAMK2A PLA2G4A VDAC1 CHMP4C STAT1 BAX PYCARD TRAF5 TICAM2 IL33 PLA2G4B PLA2G4C IRF9

Column: Table2.pdf-0-Table_S2_159_NRGs_from_KEGG_in_BLCA
Genes (31): CAMK2D RBCK1 CAMK2A TRAF2 XIAP CYBB CYLD VDAC2 PPID TNF SLC25A6 CAMK2B SLC25A31 RNF31 VDAC1 RIPK3 FADD SLC25A4 BIRC3 CFLAR CASP8 SPATA2L CAMK2G RIPK1 SLC25A5 TNFRSF1A TRADD BIRC2 SPATA2 TRAF5 SHARPIN

Column: Table2.pdf-0-Unnamed_0
Genes (32): MAPK10 GLUL PYGL CHMP2B VDAC3 MLKL CAPN1 PLA2G4B PYCARD PYGB GLUD1 JMJD7-PLA2G4B PLA2G4A FTH1 IL1B MAPK8 GLUD2 CHMP2A SMPD1 PLA2G4E ALOX15 CASP1 PYGM FTL PLA2G4D PGAM5 CAPN2 MAPK9 PLA2G4C DNM1L NLRP3 PLA2G4F

Column: Table2.pdf-0-Unnamed_1
Genes (32): TNFRSF10A CHMP1B IL33 IFNA2 FAF1 CHMP6 CHMP1A VPS4A CHMP7 HMGB1 TNFSF10 TRPM7 IFNA1 CHMP4B IFNA13 RNF103-CHMP3 TNFRSF10B FAS CHMP4C IFNA14 FASLG IFNA6 IFNA5 IFNA7 CHMP4A IFNA10 IFNA8 IFNA4 IL1A CHMP3 VPS4B CHMP5

Column: Table2.pdf-0-Unnamed_2
Genes (32): TICAM1 TICAM2 IFNGR2 TLR3 TNFAIP3 SQSTM1 STAT1 IFNAR1 STAT2 USP21 STAT6 STAT4 IFNGR1 JAK1 IFNAR2 HSP90AA1 STAT3 IFNB1 EIF2AK2 HSP90AB1 JAK3 TYK2 IFNA21 IFNG STAT5B IFNA16 ZBP1 TLR4 IRF9 IFNA17 STAT5A JAK2

Column: Table2.pdf-0-Unnamed_3
Genes (32): H2AC18 H2AC1 H2AC19 H2AB2 H2AC6 H2AZ2 H2AC15 H2AC4 H2AC20 H2AC13 H2AX H2AC21 H2AC17 H2AC25 BCL2 H2AB3 H2AJ H2AB1 MACROH2A2 AIFM1 H2AC14 BAX PPIA MACROH2A1 BID H2AC11 H2AZ1 H2AC8 PARP1 H2AC7 H2AC16 H2AC12
